Gene lists read by software from the paper's tables and supplementary files (Rummagene). Names were converted to human gene symbols, whatever the organism studied; row order is not kept.

Genes (321): JUND, ANXA1, RPL29, UBL5, RNASEH2A, FAM43A, HINT1, AP4M1, KEAP1, PTPN6, CHCHD10, FMNL1, GNG5, MDFI, NDUFA13, PDCD5, COX5B, MEST, STMN3, RPL7A, ATP5MF, AKR1B1, EIF3K, HES4, ZC3H11A, PPP1R8, ITM2A, NDUFB2, CLEC14A, LIMD2, MLYCD, RPL12, FUS, FKBP10, RPS10, EIF5, PILRB, MT-CYB, MT-ND5, NME2, CXXC5, RPL41, LYZ, MRPL52, SOX4, HSBP1, IL3RA, NHERF1, U2AF1, EIF3L, RAC1, NICOL1, THEM6, TAGLN2, RPL9, ALDOA, UBB, COTL1, PTDSS1, RNASEK, MT-ATP6, SRGN, RPL36, LYL1, DPP3, ZNF706, SEC61B, ATP5F1D, RPLP2, FAU, RPL23, GNAS, DDX56, RPL38, SSR3, ATP1A1, CNN2, MRPS21, NOP56, RBM4, ENO1, RPS2, ATP5MG, ID2, RPS26, RPL36AL, NDUFC2, UBE2M, RPL10A, NKX2-3, GDF3, ATP5ME, RPL17, RPS6, NKAIN2, ARF5, OS9, NDUFAB1, CDK10, ALDH1A1, HYAL2, ATP5PF, AIF1, RPS11, RPL36A, RPL15, CIRBP, CD81, TMEM259, ATP5MC3, GRN, S100A13, RPLP0, NAP1L1, ATF6B, SOX17, NOP53, EID1, COX16, RBM3, TSC22D1, ARGLU1, FKBP2, CAT, SLC12A2, FLT1, RPL11, CST3, RPL31, RPS20, RPL39, ATP5MC2, PECAM1, RPL3, ARID5B, RPL13A, HSD17B10, EIF4A2, ARID5A, SELENOH, RPS28, GDE1, PFN1, DDX39B, SEM1, CYTL1, UQCRH, CSTB, S100A11, SLC25A6, PSMD2, RBX1, ADCY4, PPP1R14B, SLC39A6, GATA2, HMGA1, EPAS1, RPL37A, GABARAP, TSPO, RPS13, NLRP1, RPS27, BRI3, RPS4X, COMMD6, TRAPPC5, TMSB10, CD24, RPL30, TRH, GSTP1, POLR2G, MIF, JPT1, CAVIN1, AP1S2, RPS27A, RGS19, RPL28, BAZ1A, SPCS3, CLDN10, EEF1G, CAPN1, RPL24, ELOB, EMCN, OST4, AP2S1, PHPT1, RPSA, PLEK, ARHGDIB, RPL8, UQCR10, MORF4L2, IMPDH2, RPS9, CD74, CORO1A, PRKDC, P4HB, CHTF8, PRDX5, NDUFA7, GPX4, PTPRS, PLD3, PRDX1, HNRNPA0, GJA5, KDR, ATP5F1E, NACA, CHD1L, RPL27, MARCKS, ATP5IF1, ATP5PB, LSM7, TOR1A, IL6ST, GYPC, EEF2, ERGIC3, RPL27A, HAPLN3, DPH2, KRTCAP2, TPM4, POMP, SEC13, RPL18, RPS16, ERH, COBLL1, RESF1, HNRNPA1, MMP9, MT-ND1, EIF4A1, VOPP1, PDLIM7, BAX, POLR2J3, ACOT11, RPS24, TOMM5, GBP4, GGCT, RPS17, PRDX6, ATP13A2, HMGN1, FBL, COX6C, RPS12, RPS21, TMEM14C, TJP1, OCIAD2, RNASE1, SEC63, SNX3, IFITM2, NINJ2, PFDN5, LIFR, RPL21, ZNF326, RNF7, CDCA7L, ELN, RAP1B, RPL4, EMC10, INPP5D, RPS15A, NNAT, PSMA6, SEC61G, SF3B6, TXNDC17, MT-ND4L, CD164, YWHAQ, PPIA, EEF1A1, PNISR, CRMP1, MAGED2, GNG11, CFP, IL11RA, BMX, BTG1, PRTG, RPL23A, UQCR11, SERF2, LAPTM5, REL, EIF2S3, SRSF2, SLC16A3, FCGRT, NDUFS5, MT-ND2, RPN2, PODXL2, MT-ND4, MYLIP, MT-CO3, HCLS1, FTL, RPL7, HLA-C, COX6B1, ACAA1
Column: mmc5.xlsx-S4A-HE-Cell_Type

Genes (1177): BST2, VPS13C, APRT, S100A13, AFDN, NRP1, CRTAP, ZNF444, ATP6V0E1, C1QTNF4, ZBTB16, MTDH, TBL2, HLA-C, ARGLU1, TRAPPC6A, ENSA, TXN, RILPL2, PPP1R14B, G3BP2, RPSA, TIMM44, TMEM14C, EXOC7, ATP5ME, SH3BGRL, MEST, COX7A2L, FDX1, GBP4, PAM16, RAP1B, COX5B, GLS, NDUFB2, NDUFV3, MRPS27, ABCA1, EIF4A2, GNL3, ABHD8, DKC1, EMC2, HSP90B1, SLC17A9, DYNLT1, BEX1, ARHGAP9, TSPO, MT-CYB, C12orf57, CLTA, RAPGEF5, ATP8B4, DYNLRB1, MVB12A, FTL, CAMTA1, SNRPD1, DGKZ, SIGLEC14, RPP21, SARNP, NCOA4, ATF4, NDUFS6, HNRNPU, FLT1, PTPN11, MRPS17, EDIL3, RETREG2, RUVBL2, SPTLC1, SOX7, CSNK2A2, RPLP0, A1BG, TNFSF10, GATA2, RPL27A, CCNI, RGL2, PSMA6, NKAIN2, APOC1, RANBP2, RNF7, TRIP12, UBL5, PYCARD, PRKG1, PTGES3, TRIM59, SRP14, SEM1, HSPA8, CD40, NOL7, CDK5, PDLIM7, COX7B, RPS21, MARCKS, RDX, RPS17, DEF6, SRP9, SERPINB1, EIF3D, SELENOM, KRT10, CD99, UCP2, RPL10A, TNFRSF10B, ATP2A3, DDX39B, HSPA1B, PHF3, GNAS, ARF5, MT-CO3, DPH5, SMARCA4, PTBP3, ERV3-1, CSF1R, MYCN, MICOS10, GLIPR1, MAP1LC3A, PRTG, LYL1, MDP1, ATP5F1C, PPP1R18, ITGB2, HEBP1, NAP1L1, CD81, GPX4, SNAI3, ALYREF, YWHAE, UFM1, SYK, RRP36, MTG1, PLK2, TAB2, CALHM6, SPCS3, DGUOK, UPK3BL1, AP1S2, TMEM255B, CLIC1, ICAM2, MRPS21, MT-CO2, DDX5, SCAND1, LTA4H, CD37, MYL12A, AK1, HMGA1, GAD1, EAF2, TRAF3IP3, NT5DC2, IKBIP, HDAC5, KDELR1, MAF, RPL23A, PPIA, SPI1, MMRN1, LRIG3, PRDX1, SSR3, CHCHD5, CDCA7L, BTG2, RPL6, LSM8, SRA1, NPDC1, ZNF286A, LRRC61, HSP90AB1, TRMT2A, TYROBP, RPL30, UQCR10, PIN4, NOVA1, ERVK3-1, SRI, C1QTNF3, LYN, UQCRC1, CFDP1, WLS, CELF2, PRELID1, RPL24, SRSF8, BAIAP2, CDC42, TKT, CMC2, NDUFA12, NDUFB10, CDK10, NICOL1, ARL11, SMS, PTAFR, IFI27L1, FCHO1, ARHGAP27, ETS1, ZNF451, RPL18, PMP22, UQCC5, TBC1D10C, CNTRL, TAOK3, RAB27B, LILRB2, SLC44A1, PTRH2, ANAPC16, TAGLN2, SNRPD2, TCF25, CHST10, LAIR1, ELOB, GAPDH, RPL37A, EXOSC7, TRH, RPS2, POLE, TMEM167A, RPL13A, PPP1R8, PRKDC, TXNDC5, MTMR14, PSMB1, NINJ2, CYSLTR1, VPS51, MRPS15, ZNF22, ERH, PTPN7, NFKBIE, SKIC3, TRMT112, CEMIP2, ATF6B, CD200, CROT, MCRS1, ADI1, GSTP1, PTK2, NOP10, CYB5A, RPA1, RHOB, POLM, FERMT3, TMEM88, MYDGF, NME3, FXYD5, RPS29, MZT2B, BZW1, FAM43A, DDT, S100A10, S100B, EI24, NCOA7, SERINC5, CFAP161, PPIB, HNRNPAB, PRKAG1, CD53, RPS6, POLD4, ITPRID2, RPS6KA1, HINT1, BTG1, TFPI, ATP5PF, SEC61B, SNRPN, C18orf32, RPL21, CHCHD10, CLTC, LXN, RPL7, GPS2, PTMS, UBE2B, ERGIC3, EBF1, CALCRL, PFDN5, TOMM7, LRMDA, HNRNPA3, NEDD8, LAMTOR2, NGRN, IFI27L2, POLR2K, MLYCD, SYAP1, ATP5PB, SVOPL, COX7A2, HAAO, CDT1, SPINT2, KIFAP3, STAT5A, DUSP1, S100A11, GGCT, PLEKHG1, CNP, CLK1, GPR146, CIAO2B, RAB1A, PABPC1, SUB1, ELP5, NLRP1, PCBP2, BOD1L1, SEPTIN7, RCSD1, ACTA2, DBI, IDH2, POLR2I, VWF, UGP2, NARF, RNASEH2A, TRIM56, SMIM15, POU2F2, CXXC1, PNISR, LGALS8, TUT4, ADPGK, PET100, IL3RA, PPIH, WASL, TM7SF3, RBIS, RNF145, SAP18, EIF3E, SELPLG, HIPK2, HECTD1, BCAP29, GNG10, FCGRT, FTH1, VAV1, RPL41, ZSWIM6, PPP1CA, ATOX1, HSBP1, DUSP23, POLR2G, COX6A1, ACOT11, MRPL57, NOC2L, BACC1, KCNK17, GRN, FRMD4B, BNIP3L, MMP9, NDUFA1, ELOC, GMPR2, IL18, UBE2Q1, RB1, DMAC2, ELMO1, SNX6, GDPD5, ARL2, PRR4, NRP2, TGFBR3, ASCC3, HES4, ATXN7L3B, IFITM3, ESYT1, PISD, TRUB2, DTYMK, MCM3, SELENOP, LPIN1, CAP1, COX16, CAMK2G, KEAP1, HLTF, ARHGAP30, SMARCA5, DSP, BST1, NDUFA11, TIPRL, RASIP1, LCP1, HNRNPA0, ATP5F1A, HSPE1, CCT8, PFDN2, DNMT3A, XTBD1, AP2S1, APOE, BANF1, EEF1A1, HLF, UQCR11, ALDH1A1, LYZ, RBX1, GSTO1, PPM1B, ZNF431, RPS20, ICAM3, SLC2A3, SRP19, STK26, COX6B1, CNN2, MPZL2, CCL3L1, RBP1, SIVA1, MSRB2, COL4A2, RAD23B, FADS1, SIPA1L2, HOMER3, ATP11C, MRPL33, TMEM69, ARFGAP2, EEF1AKMT1, SPINK2, GIMAP4, HDGFL3, RSRP1, CREG1, LRRC37B, DDX17, MYB, ATF7IP, GADD45GIP1, ALDH1B1, LUC7L3, CD79A, NDUFAF4, GIMAP6, ROMO1, ZFP36L2, ATP5MG, PSMD9, COMMD6, GCHFR, PLCB2, PSMB2, PTPRS, STMN3, TFDP2, SH3BGRL3, NDUFS8, HCLS1, STMP1, NUDT3, CLDN7, GJA5, EXOC5, RPS27, RPS9, BCKDHA, NPM3, FAT4, ACAA1, TMEM208, UBA52, MICAL1, FUS, MDK, ARID5A, COX7C, G6PD, CEP170, YWHAZ, GAPT, ST3GAL6, ARHGAP4, SOD1, NDUFS5, GLRX5, OSTC, BRI3, SNRPG, SRSF9, SLA, RPP25, ARLN, RRS1, EEF1G, SUMO1, CST3, HSD17B11, RABEP2, NDUFAB1, CDK5RAP3, IGFBP4, SNRPD3, TACC3, EEF1E1, RPA3, MYC, FERMT2, SPCS2, TGM2, HOXB5, RPS4Y1, XPO1, PCMTD1, CARD8, CSTB, RBM10, CRK, JUND, CDKN1C, ZNF324, TOMM5, CCDC91, MRPL36, RPL36A, SMIM24, MBOAT7, DDX56, FBL, PSMB6, MCM2, ASNSD1, VSIR, RPS28, PAK2, PSMD10, ELN, CEP164, ASMTL, TUFM, ITM2B, LIMS1, TMC8, GP9, MRPL40, ACAP2, RNASE1, JAML, UBE2V1, NCKAP1L, WDR36, NDUFB7, RRP7A, NEK3, METRN, TMEM50A, UBB, LIFR, BCL10, CXXC5, EEF2, HIGD1A, PRPF19, SERPINB9, ALDH2, EIF4EBP1, WDR77, FHL3, GNAI2, NME4, NDUFS7, CYTL1, TCF7, CAMK1D, CHURC1, ITM2A, RGS10, MAP4K4, NONO, CNPY2, CORO1A, CALM1, FUNDC2, LGALS9, CD52, HOXA7, EIF5, APBB1IP, WAS, HENMT1, ITGB1, SIRPA, PDLIM1, JUP, TLE5, ROBO4, SHC2, RPL31, BCL11A, RPL36, PKM, SELENOH, NUTF2, AIF1, RBMX, AURKAIP1, BAZ1A, CYB561, IER3IP1, PSMD3, ATP5MC3, FAAP20, ANP32A, F11R, MT-ND4L, SHANK3, TIPE2, CHD1L, ARCN1, ENO1, TSPAN18, PHLDA1, ACSS1, PRDX4, OST4, INTS14, TMEM141, LSM7, KRTCAP2, GFI1, MRPL52, SERF2, SLC12A2, RNF181, RPLP2, TES, TXNDC17, CDC34, SUMO2, MT-ND4, R3HDM1, PAFAH1B1, GLB1, MRPL41, RPS14, LYPD6B, PARP1, TFPT, ACAP1, ANAPC11, PSMA7, TIMP3, DECR1, ADAM8, ZYX, PSAP, REXO2, RBM4, NDUFA2, PHPT1, UBE2I, MBNL2, RPL23, EIF3L, GLUL, MIB1, MYCT1, ADGRL1, THEM6, KCTD12, RPS10, AKAP17A, QKI, CYTH2, SRP72, NFRKB, STMN1, FIS1, RNASEK, GIMAP2, HINT2, CAVIN1, PTPRC, DLL4, MT-ND1, SRSF2, PCOLCE, COL4A1, TMEM219, ATP6V1B2, DPM3, NDUFC2, SMAD5, BEX4, CCNY, RASSF5, ROGDI, MAPKAPK3, EBPL, SLC25A24, RPN2, HNRNPA1, LAMTOR4, PLEKHJ1, FYB1, RPL17, TRA2B, AKR1B1, NDUFA7, PLAC8, UROD, RPL9, ORAI2, BAX, RESF1, CSF3R, TSPAN32, SELENOW, MAGED2, CTSZ, ANKHD1, HPRT1, ZNF428, MACROD1, RHEB, GNG5, IFITM2, UQCRH, LYRM4, KAZALD1, COA5, LSM5, DNPH1, NOP56, TBCA, MEIS2, PTRHD1, RPUSD4, CD33, PLCG2, PFN1, SYNGR1, PRDX2, KLF2, SKP1, MIS18BP1, DNAJC15, INPP5D, NSMCE1, UBA7, FAM89A, CDK11A, EMC6, CBX3, DPP3, MYL6B, PSMA2, PRDX5, PLD3, COTL1, WDR1, CCDC124, TMSB4X, COPS2, PRMT5, POLR2D, CHCHD1, STOM, WDR83OS, YES1, UBE2D2, MLLT3, HOXA5, ALDOA, PJA2, MYO6, EIF2S3, ADD3, INSIG1, SSBP1, IER5, HSD17B10, MAGOH, CLEC11A, SLC39A10, ZNHIT1, EID1, OXA1L, MRPL51, MRPS34, SEC61G, TJP1, CSRP2, MATK, NDUFC1, PSME1, RAC2, NDUFB8, GUK1, TRIM8, MDFI, RAB5IF, TNFRSF13C, PDCD5, IMPDH2, SF3B1, TMEM163, PLD4, GABARAPL2, PHGDH, DYSF, ZNF706, TPRKB, EIF5A, SLC43A3, EIF3H, RPL4, EIF4H, NDUFA13, NDUFB11, PFN2, RXRB, ZFP36L1, SRGN, MED10, REX1BD, PARVG, SLC16A3, IL32, BEX3, HNRNPDL, JPT1, MCUB, SLCO3A1, CEBPD, PTPN6, NRROS, RING1, NDUFA3, BRK1, HAPLN3, F2RL2, VAPA, SMARCA1, SCG5, PTGS1, FKBP2, KYAT3, ARMH1, CKS2, FXR1, PRDX6, SPTAN1, MKKS, COX8A, NUP62, TMBIM4, KIF2A, LIN28A, IL11RA, NACA, GNPDA1, AIG1, PDE6G, AGPAT2, MIF, KPNA4, NDUFV2, LEPR, ATP1A1, AAR2, NHERF1, PPT1, KDM1A, ZFYVE16, REEP5, EIF3M, SCARB2, ARHGAP29, SMDT1, HSPA1A, GDI2, RPL15, TXNL4A, ZEB2, NME2, STXBP2, COX14, REC8, NDUFB4, PPDPF, SF3B6, TIMM9, EMC10, RCC1L, MRM2, LAPTM5, EGFL7, DNAJB1, GSTM3, SEC13, TRAPPC5, GUCY1A1, PSMD12, NOP53, THOC6, CLDN10, RGS19, MT-ATP6, KIAA1586, CD59, ARHGDIB, CD68, NAXE, KDR, SPIN4, EIF4A1, VAMP8, IL6R, LSM6, ATP13A2, BLOC1S1, PLS3, PRSS23, STAG2, ZMYM4, ATP5F1D, RBM3, TMEM259, NDUFB3, CAT, LAMTOR5, SCN9A, IL6ST, BAD, HNRNPC, MT-CO1, CFP, GNG11, RPS4X, MRPS28, HLA-DPB1, MYLIP, PLEK, POLR2J3, TENT5A, CLDN5, RPL3, IGF2BP3, APOO, MFNG, PHF6, CD9, SSRP1, MXD4, EPB41L2, CD74, ATP5MC2, TMA7, ARMC6, HMGN1, RPS16, IFI16, LIMD2, METTL5, AKT1S1, SNX3, SIGLEC10, EIF3K, ARPC1B, LRRC75A, ZNF581, COPS9, GYPC, MT-ND5, DIAPH2, RRAS, SMARCA2, TMEM258, TOMM20, TSPAN6, TWF1, SEPTIN6, FSTL1, PAPSS1, TAF10, SEC11A, TPM4, RPS27L, LST1, RASSF8, NFE2, GTF2H5, ALDH16A1, ZMYM2, CDV3, TIMM8B, HSP90AA1, TMEM160, CTSL, LSM12, REL, FAU, ERGIC1, CTSD, C19orf53, EIF1AY, SULT1C4, BGN, CD44, TLNRD1, ABHD14B, NUP42, SUSD3, TSC22D3, SLIRP, SAT2, U2AF1, LPAR6, DOCK2, MRPS24, P4HB, MT-ND2, GLRX, COXFA4, PTDSS1, ABHD17A, GABARAP, ATP5MF, CD164, DYNC2H1, ID2, SELENOK, SASH3, AHCY, SPN, ADNP, DSC2, PKIG, NKX2-3, FHOD1, TMEM43, ATP5IF1, GDE1, DAD1, PODXL2, RPL38, OCIAD2, ZC3H11A, RPS11, NMI, HMGN3, EDF1, CNPY3, SMARCAD1, CHCHD2, RPL27, ARHGEF1, PLP2, EMCN, MYL6, DYNLL1, POMP, APMAP, BCKDK, DYNC1H1, DOK3, UNC13D, NDUFA6, RYBP, MAP4K5, SYTL1, KLHDC3, RALB, UBE2H, RBM14, GTF2A2, TIMM17B, TMSB10, UBE2M, CIDEB, MMP14, MRFAP1, SASH1, UQCC2, FOXO3, RAC3, GPAA1, TCEA1, SPATS2L, CIRBP, TRAPPC3, SEC14L1, OS9, RPL36AL, COX6C, SLC25A6, GRPEL1, DSTN, ATP5F1E, FNBP1L, ATP6V1G1, EIF3A, NXF1, MYO1F, SPTBN1, PMF1, RPS26, CNIH4, CHMP1B, FCGR2B, PPP1R14A, MRPL14, FMNL1, CSF2RA, CHTF8, MRPL34, HCK, CAST, PSIP1
Column: mmc5.xlsx-S4A-EHT-Cell_Type

Genes (1164): PHPT1, PAK2, IL1R1, PSME1, SCAND1, WBP1, ATP5IF1, UBE2E1, MIS18BP1, NAT14, RAC2, ATP5MC2, EXOC7, TMEM163, VTI1B, CDV3, ID2, PPIH, CHLSN, ERGIC3, UNC13D, CD164, UQCC3, AP2S1, IMP3, ZDHHC5, CCDC80, DNPH1, SUMO1, MRPS21, HACD3, MRPS12, TFPT, ETS1, REX1BD, TRAF4, TMEM50A, NDUFA3, NAP1L1, SSH2, TXNDC5, RPS20, ANAPC16, PRH1, TMEM14C, MXRA7, ARGLU1, FXR1, POLR2K, BTG1, PIN4, BTF3L4, COX5B, SMIM24, MYB, GRPEL1, CASK, UCP2, DNAJC19, GSTK1, VPS51, GTF2A2, FNBP1L, CLEC11A, CD52, SNRPD2, YRDC, EPS15, AGAP3, DDX17, SRP19, MTG1, RALGPS2, PSMB6, FBN2, DDB2, PARVG, CD59, MRPL21, RPLP0, ACAP1, SMARCA5, NPW, BIRC6, DNMT3A, SPCS3, COPRS, TMEM158, TJP1, TIMP3, C18orf32, KEAP1, SRGAP2, WDR83OS, PYCARD, ZMYND19, COX17, PLCB1, TRAPPC6A, CERS1, TFRC, RSRP1, RNASEH2C, CDC42BPB, IGF2BP1, DDT, MRPL54, UPK3BL1, COMTD1, TMBIM4, PTRHD1, ACOT11, GAD1, FLNA, SHC1, MIER3, TMEM88, ACAP2, TBX3, TPM4, SHKBP1, MMGT1, VWF, SEC14L1, BAMBI, PRORP, NDUFS7, TCEAL8, SYK, ESYT1, MT-ND5, UQCC2, PSMD10, CD109, DYNLT1, HLA-C, EID1, KGD4, TMSB4X, ARHGAP29, STRN, TGFBR3, PREPL, NID1, CSNK1E, ADPGK, BNIP3L, RPL10A, LIFR, NFKBIE, TOMM5, PSMB1, LIMD2, BICD1, CASP6, LYPD6B, TAB2, NPTN, KIF9, NRP1, LMAN1, EMCN, EXD3, BPNT2, ADGRL4, RNASEK, CAT, COTL1, PIM3, RAP1B, F2R, POLD4, MIF, SVOPL, LSM7, HSP90B1, ACSS1, RPP21, NKX2-3, SC5D, TYMS, ZNF431, DEF6, BEX4, CEP170, PSMB3, TXN, HOXB5, HINT1, ERGIC1, CD40, STAT5A, HINT2, SEC61B, IER3IP1, CRTAP, NHERF1, CDC42, PLK2, COXFA4, ACSL4, RNASEH2A, KRTCAP2, HLF, STX6, CREG1, TNFRSF10B, CD99, METTL5, CDKN1C, NDUFB11, STOML2, ATP1A1, NCOR1, TRIP12, EIF1AY, RANBP2, TSPO, SPIN4, GLUL, PROS1, CDK10, EEF1AKMT1, RIN2, CHCHD1, ZFP36, WLS, RER1, DUSP1, TUBA1C, PFN2, BSG, TRIAP1, MCRS1, CNIH4, SPTLC1, TPGS1, BEND7, CZIB, CD44, TBC1D4, RNASE1, UQCR10, MDM2, SMC4, RPL36AL, BCL2L12, LAMTOR5, RPL30, ZMYM2, SPINK2, PFDN5, FERMT2, MAGOH, SNRK, SRGN, TPST2, BEX3, CD34, ARRDC4, SNRPD3, PRKD2, RAB11A, BGN, MRPS15, AIFM1, PRTG, PAXX, TCF4, ZNF787, EIF5, ABHD16A, UBC, NUP42, MYO1F, AKR1B1, MRPL58, SSBP1, PTPN7, ANP32E, CST3, FHOD1, SKA2, PPT1, METRNL, PAGR1, DNPEP, COA6, CUTA, CHST15, RPL17, TBCB, LXN, MEIS1, YJU2B, LRPPRC, KIFAP3, ITM2C, SMARCA1, BCL10, MBD2, NXF1, RPP30, PCYT1B, SPN, YES1, ZEB2, SEC61G, KDM1A, ADI1, RNF181, NSMCE1, NOSTRIN, FMNL1, SH3KBP1, CHML, CALHM6, PSMA2, LRRC61, FDX1, VAV3, SOD2, FCGRT, TMEM69, NDUFB8, PTPRC, AGRN, DGKZ, CHCHD5, EAF2, PSAT1, PJA2, FLRT2, RUNX1, MDK, ACAA1, MMRN1, JCAD, DIAPH2, STMN1, RUVBL2, PRRX2, ETNK1, PMF1, LAIR1, MRPL36, PLEKHJ1, JUP, CAMK1D, POLR2G, GAPT, FKBP2, MAP4K2, AGPAT2, RPS11, CIAO2A, GATA2, MYO6, MICAL2, C1QTNF4, TRUB2, NFIA, STK26, VPS28, MAP1B, FSTL1, GNPTAB, KCMF1, RBM27, SARNP, RPL13A, ANKHD1, MKKS, IKBIP, ITPRID2, CYTL1, PSMD12, CAST, SMARCE1, SLC2A3, GIMAP5, TRIM8, AP1S2, MMADHC, FAM43A, PPP2R1A, RESF1, PHF6, STMP1, PRMT1, SIPA1L2, RNF7, UROD, NOP56, SUB1, CSNK1G3, ASXL1, ADAM8, PLS3, RPP25, TXNDC17, IL18, KDR, MAP3K4, SH3BP5, RBM10, TCF3, ARLN, JPT1, CAPN2, SMARCA2, S100A13, BLOC1S1, FYB1, FAT4, RYK, CDH5, COL4A5, SNX3, COX5A, RPS16, COX6A1, ATP5PD, RCBTB2, NDUFV2, NOVA1, PFN1, EPB41L2, LSM8, BOD1L1, UCHL5, HOMER3, MYCBP, FHL3, RPUSD4, LEF1, ECI1, SOD1, SHANK3, MAP4K5, CHTF8, ARMH1, ZFPM1, RETREG2, EDF1, BOD1, MRPL14, TMEM258, PRKDC, HIKESHI, MRC1, TLE5, RPL23A, VMA21, HCLS1, CLTC, EXOSC8, TSPAN6, PRDX5, HIGD1A, TRMT112, NINJ2, SNRPG, TMEM219, TIPRL, DCP2, CNTRL, SMAD5, SELENOH, VDAC1, E2F5, RGS10, CSNK2A2, ZMYM4, ARID1B, SYNGR1, ZFP57, PIK3C2A, HSBP1, MGST1, G3BP1, RPL23, NME3, PRDX1, MRPS17, SF3B6, NDUFC1, DYNC2H1, DYNLL1, MRPL22, SRP72, MEIS2, MRPS27, PRRG1, TFPI, YWHAZ, ARHGAP28, SEC11C, KDELR1, IFITM2, SKP1, EMC10, CHPT1, PPIF, CD74, POU2F2, ATF4, POLR2H, GYPC, SMARCAD1, AKAP17A, MRPS34, HDGFL3, TMEM132A, SMARCA4, AURKAIP1, GLO1, PPIC, NONO, LIN28A, MBOAT7, RRAS, TMSB15A, EIF4H, DSC2, NDUFA7, PRDX2, MIB1, DDC, SLA, GABARAP, RRP36, NIFK, MRPL52, ANP32B, TIGAR, COX16, AGFG1, HNRNPAB, GNG11, PDCD5, TCEA1, ASCC3, REL, CD320, ATP6V1F, DGKH, OBI1, ST3GAL6, CHCHD2, PTDSS1, MRPL17, COA8, KMT2A, RAB12, APRT, AKT1S1, RANBP1, NDUFAF4, SAP30, KIF1B, ATP5MC3, HSD17B4, ITM2A, RB1, LUC7L2, BZW2, MALSU1, NME2, ACTA2, CCDC124, TGM2, MYCN, BCL11A, ATP6V0E1, PFDN2, AKT1, BACC1, IMPDH1, CISD1, HNRNPH1, RASIP1, MBNL2, ZNHIT1, CDK13, EGFL7, SCARB1, CD9, HNRNPDL, TLNRD1, MRPS24, EIF4EBP3, MARCKS, ABCE1, ACO1, COLEC12, FLT1, POMP, NFE2, GSTO1, MYLIP, RHEB, NDUFC2, TNFSF10, PCDH10, SNX6, DMAC2, MED10, SRP9, GPAT3, C19orf53, TMEM255B, AK6, GPCPD1, FMC1, ANAPC11, ORAI1, S100A10, FBXO22, RPL24, CD53, MED13L, C1D, CSF3R, ADNP, HLTF, PLAC8, DDHD1, MAPKAPK3, FUNDC2, RASSF8, GCHFR, CYP51A1, PPP1CB, SLC25A24, COL4A2, ZNF626, GIMAP6, MCRIP1, CFAP161, ATP6V1G1, LYZ, DNAJC21, MYL6B, SPOCK2, CYB5A, ALDH2, SPCS1, REXO2, PSIP1, MRPL13, BCKDHA, GPC6, NMI, RPL7, FERMT3, ATP8B4, SLC39A10, PNISR, SACS, KLHDC8B, SLC4A7, FNDC3B, RPA3, DHRS7, ACY1, SRP14, ARL2, NDUFA6, MRPL34, PPIB, PRDX4, HSPA4, MTF2, FAM171A1, PSMA3, SUSD3, BBS7, FOS, ATP5PF, MPLKIP, NCKAP1L, SAP18, RREB1, SORBS1, ARL1, DYNLRB1, LEPR, XPO1, ARHGAP4, NOC2L, LIMK2, RILPL2, C12orf57, COL4A1, PSMG2, EIF4EBP1, ELOC, KIAA1586, GPX4, TWF1, SMIM30, BST2, HNRNPA2B1, MRPL38, BSCL2, CAMTA1, FAR1, UBE2B, STAG2, DUS1L, LST1, CSTB, NDUFB7, CLDN7, SRI, KDM5B, PLCG2, UBE2D2, PPFIBP1, IFITM3, IL3RA, PSMA6, GTF2H5, IGF2BP3, RAPGEF5, NUDT3, DUSP5, EMC6, NUDCD2, CENPK, RBP1, VAMP8, NRROS, EVL, VEGFB, MGST2, NEDD8, NME4, NAXE, ATP5MG, AASDHPPT, EEIG2, UBB, GLS, AFDN, CNPY2, FBL, MMP9, CUL3, PPP1R18, PDIA6, RAB1A, BTG3, F11R, ZNF738, OAZ2, MORN2, UBE2S, CD33, GSN, CTXN1, FCHO1, FDXR, PEAK1, GABRE, MECOM, PTK2, AKNA, SMIM10L1, TMEM208, RPL4, CCNY, PKIG, GTF3C4, GLRX, CAV1, SYAP1, UQCRH, ZFYVE16, LSM5, TUBB6, PIK3R3, ITGB1BP1, IER5L, EDIL3, TTC4, MDP1, GSTP1, SRA1, SNRPN, MRPL51, GLRX2, POLE4, NPDC1, MAP3K11, ROMO1, RAC3, ZNF721, IFI27L1, PAM16, ANXA2, MRPL47, GLIPR1, SLC44A1, USP14, TM9SF3, RBX1, NDUFB10, TMEM92, NPM3, SIPA1, TMEM126A, GPS2, SELENOM, CANX, RP9, E2F4, TMEM167A, PPDPF, TOPBP1, C17orf75, SCN9A, PSMG4, MZT2B, APOC1, NOL7, MYC, GNG5, WAS, NTPCR, SERPINB9, DYNC1H1, RPAIN, DOCK6, DDX5, SLC43A3, NNMT, FABP5, RIF1, KCNK17, ENG, ZC3H11A, EEF1E1, LGALS8, SSBP2, CALD1, STARD3NL, S100A16, NRARP, COX7A2L, FTH1, ITGB1, LRP11, ABHD17A, TYROBP, KCNC4, RCSD1, OCIAD2, PLD3, HAGHL, NNAT, UBE2I, GUCY1A1, NEO1, MPZL1, TMEM107, MTSS1, BMP2K, PRDX6, SRRD, TMSB10, METRN, AVEN, B3GNT2, SHC2, PHLDA3, RPS9, ICAM2, HPRT1, MTFP1, SRFBP1, SSR3, CTSC, ACVR2B, MYO7A, DSP, FLII, PCGF2, ARID5A, JAML, MACROD1, CAP1, APOO, AIF1, MGAT4B, NDUFS8, SSRP1, RAB5IF, HSD17B10, DECR1, PMP22, CFP, NDUFA2, PNKD, ENAH, SPG21, CYSTM1, TMEM205, NPR3, MOB4, EIF3K, NDUFA12, MPRIP, RPL37A, RPS6KA1, CNPY3, LPAR6, PPP1R14B, ATF7IP, RASL10A, FAM117A, FIS1, AIG1, SCARB2, HLA-DPA1, FBLN1, NAA10, GUK1, CRK, PAPSS1, GADD45GIP1, PRKAG1, COX6B1, SPAST, TIMM17B, LYRM4, BZW1, CLDN5, PRPF19, RNMT, HAUS4, CDK5RAP3, HMGN4, PLEK, TRAPPC5, DYSF, TAOK3, LGALS9, CNN2, RHOU, CROT, NTAN1, PCDH17, PPP1CA, DYNC1LI1, ERVK3-1, ORMDL1, UFM1, ARHGAP21, TM9SF1, TRIM59, MCUB, PTRH2, ARL8A, PLEKHG1, ZNF581, RPL21, SELENOI, RBM4, MXD4, KLHL4, NDUFV3, UQCC5, FAM89A, TSPAN18, TAF10, MAF, HDAC5, STXBP5, HNRNPU, GSTA4, EXOSC7, SMIM15, PDK3, SEC13, CSRP2, EEF1G, IFITM1, IFI27L2, REEP5, XTBD1, NDUFB4, NELFCD, ATP6V1B2, MT-CO3, PTPN6, RALA, PRPF8, TXLNG, ZDHHC9, PSMB2, BANF1, SUPT4H1, SNRPD1, NDUFAB1, HMGN3, ATP11C, HDAC1, ELMO1, G3BP2, FRMD4B, TM4SF1, LSM2, DAD1, NDUFA13, SLC16A3, KRT10, APOE, ZNF706, MIA3, CD37, DGUOK, MED13, CD81, ZNF286A, FCGR2B, SLC3A2, TP53I11, SELENOP, SAMSN1, TACC3, DCUN1D5, PTPN11, LAMTOR2, RGL2, MSRB2, GABARAPL2, TBL1X, KPNA4, MRPL40, CKS2, INPP5D, ARFGAP2, TWF2, ZFP36L1, MAP1LC3A, FAM107B, GGCT, COMMD6, MTCH2, RPL31, VPS13A, AASS, ATP5F1D, SULT1C4, YWHAE, MYCT1, AK1, CENPW, ASGR1, CD200, SNRPA1, LSM6, REC8, MYDGF, LAMTOR4, STOM, CRPPA, COX6C, CDCA7L, COA5, C15orf61, MSANTD3, ZFP36L2, TSR3, HNRNPA0, KLF2, F2RL2, ARCN1, SPTAN1, SPCS2, CTDSPL, DELE1, PDE6G, ITGB2, CTSL, ZYX, GLB1, SH3BGRL, PHC2, CCDC71L, COPZ1, SPTBN1, HMGN1, WDR36, NGRN, ALDH16A1, RPL27A, CARD8, ADD3, DTYMK, BOLA3, NDUFS5, FN1, CEBPD, NUFIP2, RPLP2, MYL6, PHB1, NCOA7, ABCA1, MVB12A, SLC25A13, DDX39B, ZSWIM6, HOXA9, CHD1L, CELF2, MRPL41, RPN2, EIF2S3, MAP2K7, PRKG1, PGAP1, NDUFB3, NDUFA11, TPRKB, VAPA, FBXW11, KIF2A, LIMS1, ANP32A, POLR3K, PCM1, PAXBP1, WRN, MRPL57, DPH3, BAX, ZNF428, IL6ST, COX7A2, A1BG, ZNF451, SMS, VAV1, RWDD3, ELP5, CD151, PLPPR3, ARHGEF1, ARHGAP9, GNG10, LYN, HNRNPA3, ATP6V0C, RHAG, RAB32, MAP3K5, FTL, TMEM141, COPS2, CEMIP2
Column: mmc5.xlsx-S4A-HSPC-Cell_Type

Paper: PMC12790729 (part 1 of 2)
